Source: Rummagene, which extracts columns of genes from supplementary tables. Genes are given as human symbols even where the study used another organism, and not in the table's order.

Genes (16): AKAP12 CUX2 DESI2 ETS1 FAT2 GPD1L GPR176 GSTCD IL6R LCP1 PLPP2 SPRING1 ST6GALNAC1 TGFBR1 TSPAN7 UHMK1
Column: 12931_2019_Article_1146.nxml--Gene
Caption: e.g. asthma. A description of these top 17 genes can be found in Table **3**  Shows the differentially expressed genes and a description of their possible functions. Noting the expression of mRNA and protein in the lung using GTex data for Median Tags per Million (TPM) and protein atlas expression where data was availableGSTCDLCP1GPR176XLOC_020899C12orf49ETS1GPD1LAKAP12CUX2DESI2UHMK1IL6RFAT2PPAP2CTGFBR1TSPAN7ST6GALNAC1

Paper: PMC6676530
